Source: Rummagene, which extracts columns of genes from supplementary tables. Genes are given as human symbols even where the study used another organism, and not in the table's order.

Genes (5): IL13, IL2, IL4, CD8A, TNF
Column: 41467_2022_33985_MOESM3_ESM.xlsx-Supplementary_Figure_3g-CD4

Paper: PMC9588772
